Gene lists read by software from the paper's tables and supplementary files (Rummagene). Names were converted to human gene symbols, whatever the organism studied; row order is not kept.

Genes (137): A2M, ACVR1C, ADORA2A, AKT1, ANGPT1, ANLN, APC, APH1B, ARID1A, ATF3, ATM, ATP5IF1, B2M, BBC3, BIRC3, BLK, BMP2, CCND2, CD14, CD2, CD3D, CD3E, CD70, CD80, CD8A, CDKN1C, CDKN2A, CLEC5A, COL17A1, COL6A3, CRABP2, CSF1, CSF1R, CSF2RB, CTNNB1, CX3CL1, CXCL10, CXCL6, EGFR, EOMES, ERBB2, ERCC3, EZH2, FASLG, FCGR1A, FGF18, FPR3, FZD8, GHR, GZMH, H2AX, HDAC3, HRAS, ICAM3, ICOS, IFI6, IFIT2, IFNG, IFNGR1, IFNGR2, IKBKB, IL12RB2, IL16, IL1A, IL21R, IL22RA1, IL2RG, IL4, IL6R, IRF1, IRF7, IRF9, ITGA1, ITGAL, ITGAV, ITGB2, JAK1, KIR2DL3, KIR3DL2, KIT, KRAS, LIF, LTB, MAML2, MAP3K8, MELK, MET, MMP1, MS4A1, NBN, NECTIN1, NECTIN2, NLRP3, NRAS, OAS2, PDGFA, PDGFRB, PFKFB3, PIK3CA, PIK3CD, PIK3R2, PLA1A, PRF1, PRKAA2, PRKCA, PRLR, PRR5, PSMB10, PSMB5, PSMB9, PSMC4, PTPRC, RAD51C, RBL2, RELA, RPL7A, RPS6KB1, RRM2, SELP, SHC2, SLC16A1, STAT2, SYK, THBD, THBS1, TIGIT, TNFAIP6, TNFRSF18, TNFRSF25, TNFSF4, TRIM21, UBB, UBE2C, VCAN, VEGFA, WNT2B, WNT5A
Column: CAM4-12-6583-s001.docx-0-Table_S1_Full_list_of_genes_included_in_25_pathways_used_for_gene_set_enrichment_analysis_1
Caption: microenvironment, and immune response that were represented on the PanCancer IO 360 panel (Table **S1**)  Appendix S1  Click here for additional data file

Genes (143): AKT1, ALDOA, ANGPT1, ANGPT2, APC, AQP9, AREG, ATM, AXIN1, B2M, BAD, BAMBI, BCL2, BIRC5, BLM, BMP2, BNIP3, CBLC, CCL13, CCL4, CCND1, CCND3, CCR4, CD27, CD274, CD3E, CD3G, CD44, CD47, CD79A, CD86, CD8B, CDKN2A, CDKN2B, CLEC7A, COL4A5, COMP, CSF1, CSF1R, CSF3, CXCL10, CXCL11, CXCL8, CYBB, DUSP1, EIF4EBP1, ERO1A, EXO1, F2RL1, FADD, FGF13, FGF18, FGF9, FZD9, GAS1, GZMK, HCK, HDAC4, HIF1A, ICAM5, ICOSLG, IFIH1, IFIT3, IFNGR1, IFNGR2, IKBKB, IKBKG, IL10, IL17A, IL18R1, IL1B, IL22RA1, IL24, IL4, IL6, IL7R, IRF4, IRF8, ITGA2, ITGAM, ITGB3, ITPK1, JAK1, JAK2, KIR3DL1, KLRB1, KRAS, LILRA5, MAP3K7, MAPK10, MFNG, MKI67, MMP7, MTOR, MX1, NECTIN2, NEIL1, NFATC2, NFKB1, NOS2, OAS3, PDGFB, PF4, PIK3CA, PIK3CD, PIK3CG, PIK3R5, PLA2G2A, PRKACB, PRLR, PSMB10, PSMB5, PSMB8, PSMC4, PTEN, PVRIG, RELA, RELN, RIPK1, ROCK1, SERPINB5, SFRP1, SIGLEC1, SIGLEC8, SLC1A5, SLC2A1, STAT3, TCL1A, TGFB1, TNF, TNFRSF10B, TNFRSF1A, TNFRSF25, TNFSF9, TNKS, TP53, TREM1, UBA7, UBB, VEGFA, VEGFB, WNT3A, WNT5B
Column: CAM4-12-6583-s001.docx-0-Table_S1_Full_list_of_genes_included_in_25_pathways_used_for_gene_set_enrichment_analysis_2
Caption: microenvironment, and immune response that were represented on the PanCancer IO 360 panel (Table **S1**)  Appendix S1  Click here for additional data file

Genes (138): ANGPT1, ANGPT2, ANGPTL4, ARG1, ATM, BAD, BAMBI, BATF3, BCL2, BCL2L1, BIRC5, BLM, BMP2, BRCA1, BRD3, BTLA, CASP3, CCL14, CCL5, CCNE1, CD19, CD276, CD3G, CD4, CD40, CD47, CD79B, CD8A, CDC20, CDKN1A, CDKN2B, CEBPB, CHUK, COL5A1, CSF1, CSF1R, CSF2, CSF3R, CXCL11, CXCL12, CXCL9, DAB2, DLL1, DUSP2, EGR1, ENO1, EZH2, FANCA, FGF18, FGFR1, GLI1, GNLY, GPC4, GZMB, GZMM, HDAC5, HK1, ICOS, IDO1, IER3, IFIT1, IFITM1, IFNGR2, IKBKG, IL10RA, IL15, IL18, IL1R2, IL24, IL2RA, IL2RG, IL6, IL6R, IRF9, ITGA1, ITGA4, ITGAV, ITGB8, JAK2, JAK3, KIR3DL2, KLRD1, LAG3, LDHA, LILRB2, MAPK10, MET, MLH1, MMP9, MYC, NFKB1, NFKB2, NRAS, OASL, OLR1, PARP4, PDCD1, PDGFRB, PIK3CA, PIK3CD, PIK3CG, PIK3R1, PRKACB, PRKCA, PSMB5, PSMB8, PSMB9, PTEN, RAD50, RBL2, RELA, RELB, RIPK3, RPS6KB1, SERPINH1, SFRP4, SHC2, SIRPA, SLC2A1, STAT3, STAT4, TGFB2, THBS1, THY1, TNFRSF10B, TNFRSF1B, TP53, TPM1, TRAT1, TREM2, TRIM21, TYMS, UBB, VEGFC, VHL, WNT4, WNT7B, ZAP70
Column: CAM4-12-6583-s001.docx-0-Table_S1_Full_list_of_genes_included_in_25_pathways_used_for_gene_set_enrichment_analysis_3
Caption: microenvironment, and immune response that were represented on the PanCancer IO 360 panel (Table **S1**)  Appendix S1  Click here for additional data file

Genes (132): ANGPT2, BAD, BAX, BCL2L1, BLM, BRCA2, BRD4, C5AR1, CASP1, CCL18, CCL4, CCL7, CCND1, CCND2, CCNO, CD19, CD1C, CD2, CD28, CD36, CD40, CD40LG, CD80, CD8B, CDKN2B, CEBPB, CENPF, CNTFR, COL6A3, CSF1R, CSF2RB, CSF3R, CTLA4, CXCL13, CXCL8, CXCR2, DLL4, DUSP5, EIF2AK2, ERBB2, FBP1, FGF9, FLNB, GHR, GZMA, H2AX, HELLS, HES1, HK2, HMGB1, ICOSLG, IFI16, IFI27, IFIT2, IFITM2, IGF2R, IHH, IL10, IL11, IL17A, IL18R1, IL1A, IL2, IL2RA, IL2RB, IL6R, IL7R, IRF4, ISG15, ITGA2, ITGA6, ITGAX, JAG1, JAK3, KDR, KIF2C, KLRB1, KLRK1, LCK, LDHB, LY96, MAP3K7, MTOR, MYC, NCAM1, NFKB1, NFKBIA, NOTCH1, P2RY13, PC, PDCD1LG2, PIAS4, PIK3CA, PIK3CD, PIK3CG, PIK3R1, PIK3R2, PRF1, PRKCA, PSMB8, PSMB9, PSMC4, PTPN11, RB1, RB1CC1, RELA, RELN, RICTOR, ROCK1, RPS6KB1, SIRPB2, SLC7A5, SMAD5, SOX11, SPP1, SPRY4, STAT1, STC1, TFRC, TGFB3, TIGIT, TLR2, TNFRSF25, TSLP, TYMP, UBA7, UBB, VCAM1, VHL, WNT10A, WNT5A, ZAP70
Column: CAM4-12-6583-s001.docx-0-Table_S1_Full_list_of_genes_included_in_25_pathways_used_for_gene_set_enrichment_analysis_4
Caption: microenvironment, and immune response that were represented on the PanCancer IO 360 panel (Table **S1**)  Appendix S1  Click here for additional data file

Genes (127): BBC3, BCL2, BCL2L1, BNIP3, BRCA1, BRIP1, CASP3, CCL19, CCL2, CCL8, CCND1, CCND2, CCNE1, CCR5, CD2, CD247, CD4, CD40LG, CD44, CD70, CD86, CDC20, CDH1, CDK2, CEP55, CLEC4E, COMP, CSF3, CTNNB1, CTSS, CXCL1, CXCL14, CXCL16, CXCR3, DEPTOR, DPP4, DTX3L, EGF, FASLG, FCAR, FCGR1A, FGFR1, FLT1, GZMB, HEY1, HMGA1, HRAS, ID4, IFI27, IFIT1, IFIT3, IFNG, IL10RA, IL11RA, IL18, IL1A, IL1B, IL2RA, IL2RB, IL2RG, IRF1, IRF9, ISG15, ITGA1, ITGA4, ITGAE, ITGB2, JAK1, JAK2, KIR2DL3, KIT, KLRD1, LAMA1, LDHA, LIF, LILRB2, LY96, LYZ, MAP3K5, MAPK10, MMP9, NBN, NF1, NFKBIE, NGFR, NID2, NOTCH2, NRAS, PCK2, PDCD1, PDZK1IP1, PECAM1, PIK3CD, PIK3CG, PIK3R1, PIK3R2, PIK3R5, PMS2, PRKACB, PSMB9, PSMC4, PTPN11, PTPRC, PVR, RAD50, RELA, RELN, RIPK2, RPTOR, SLC11A1, SOX2, STAT1, STAT2, STAT3, TGFB1, TGFBR1, THBS1, TICAM1, TLR4, TNF, TNFRSF4, UBB, UBE2C, VCAM1, VCAN, WNT11, WNT5B
Column: CAM4-12-6583-s001.docx-0-Table_S1_Full_list_of_genes_included_in_25_pathways_used_for_gene_set_enrichment_analysis_5
Caption: microenvironment, and immune response that were represented on the PanCancer IO 360 panel (Table **S1**)  Appendix S1  Click here for additional data file

Genes (125): ATP5IF1, BCL2, BCL2L1, BRCA2, CASP3, CASP8, CCL2, CCL20, CCND3, CCR2, CD1C, CD27, CD300A, CD40, CD44, CD47, CD48, CD8A, CDC25C, CDH2, CDK6, CDKN1A, CES3, CHUK, CLEC5A, CSF3R, CTSS, CTSW, CXCL12, CXCL16, CXCL9, CXCR4, DEPTOR, DNMT1, DTX4, E2F3, EGFR, EGR1, FCGR1A, FLNB, FLT1, G6PD, GHR, GNG4, GZMH, HIF1A, HRAS, ICAM1, IFI35, IFITM1, IFNG, IGF2R, IL11, IL12RB2, IL18R1, IL1B, IL1RN, IL2RB, IL2RG, IL4, IRF2, ISG15, ITGA2, ITGA6, ITGAL, ITGB3, JAK2, JAK3, KIR3DL1, KLRK1, KRAS, LAMB3, LY9, MAPK10, MARCO, MGMT, MMP7, MMRN2, MTOR, MX1, NFKB1, NRAS, PDCD1LG2, PDGFA, PDGFRB, PIAS4, PIK3CA, PIK3CG, PIK3R1, PIK3R2, PIK3R5, POLD1, PRKX, PRLR, PSMB10, PSMC4, PTGS2, PVR, RAD51, RASAL1, RB1CC1, RICTOR, RPS6KB1, RSAD2, SLAMF7, SOCS1, SPP1, STAT2, STAT3, TGFB2, TGFBR2, TLR1, TLR3, TNF, TNFAIP6, TNFRSF11A, TNFSF12, TP53, UBE2C, UBE2T, VCAN, VEGFA, VTCN1, WNT2, WNT7B
Column: CAM4-12-6583-s001.docx-0-Table_S1_Full_list_of_genes_included_in_25_pathways_used_for_gene_set_enrichment_analysis_6
Caption: microenvironment, and immune response that were represented on the PanCancer IO 360 panel (Table **S1**)  Appendix S1  Click here for additional data file

Genes (128): BCL2L1, BRCA1, CASP9, CCL20, CCL4, CCNO, CCR4, CD14, CD274, CD36, CD40LG, CD48, CD5, CD8B, CDH1, CDH5, CDK2, CDKN1A, CLEC7A, CTNNB1, CX3CL1, CXCL1, CXCL2, CXCR3, CXCR4, CXCR6, CYBB, DLL4, E2F3, EGF, EGFR, EXO1, EZH2, FAS, FASLG, FCN1, FLT1, FYN, GBP1, GHR, GLS, GNLY, GZMK, HIF1A, HK1, HRAS, ICAM1, IFI16, IFI6, IFITM2, IFNG, IKBKB, IL11RA, IL15, IL1R2, IL2, IL2RG, IL32, IL6, INHBA, IRF3, ITGA1, ITGA4, ITGAM, ITGAV, ITGB8, JAG1, JAK3, KAT2B, KIR3DL2, KRAS, LAG3, LAMA1, LAMC2, MAP3K12, MAP3K7, MET, MLH1, MMP1, MX1, MYC, NFIL3, NFKB1, NFKB2, OAS1, PCK2, PDGFB, PDK1, PIK3CA, PIK3CD, PIK3R1, PIK3R2, PIK3R5, PKM, POLD1, POLR2A, PSMB10, PSMB5, PTEN, PTPN11, RAD51C, RASGRF1, RB1CC1, ROCK1, RPS6KB1, RPTOR, S100A12, SOCS1, STAT1, STAT4, TAP1, TGFB3, TLR2, TLR4, TNF, TNFRSF11B, TNFSF10, TNFSF13, TP53, UBB, ULBP2, VEGFA, VEGFB, VHL, VTCN1, WNT10A, WNT2B, ZAP70
Column: CAM4-12-6583-s001.docx-0-Table_S1_Full_list_of_genes_included_in_25_pathways_used_for_gene_set_enrichment_analysis_7
Caption: microenvironment, and immune response that were represented on the PanCancer IO 360 panel (Table **S1**)  Appendix S1  Click here for additional data file

Genes (122): ATP5IF1, BCL6B, CASP9, CCL21, CCL5, CCNB1, CCR5, CD14, CD28, CD4, CD58, CD6, CD69, CD96, CDK2, CDK6, CHUK, CLEC14A, CNTFR, COL11A1, CX3CR1, CXCL3, CYBB, DKK1, DPP4, E2F3, EDN1, EGFR, EIF4EBP1, FASLG, FOSL1, FSTL3, GBP2, GNG4, GOT1, GZMA, GZMB, GZMM, H2AX, HAVCR2, HK2, HMGB1, ICAM1, ICAM2, ICOS, IFI27, IFIH1, IFNG, IGF2R, IKBKB, IL12RB2, IL1A, IL1RN, IL2, IL2RA, IL33, IL4, IL6R, IRF4, ITGA6, ITGAV, ITGAX, ITGB3, JAG2, JAK1, KIR2DL3, KLRD1, LAMB3, LCK, LOXL2, LTBP1, MAP3K12, MAP3K5, MAP3K8, MMP9, MRC1, MSH2, MTOR, NCAM1, NFATC2, NFKB1, NGFR, NOS2, OAS2, PDGFA, PDGFB, PECAM1, PFKFB3, PIAS4, PIK3CG, PIK3R1, PIK3R2, PIK3R5, PRKAA2, PRKCA, PSMB5, PSMB8, PTGS2, RAD50, RB1, RELA, RPTOR, S100A8, SELE, SGK1, SOCS1, STAT1, STAT2, TAP2, TGFBR1, THBS1, TIGIT, TLR4, TNFRSF14, TNFRSF1A, TNFSF13B, TP53, TPI1, VEGFB, VEGFC, WNT11, WNT3A
Column: CAM4-12-6583-s001.docx-0-Table_S1_Full_list_of_genes_included_in_25_pathways_used_for_gene_set_enrichment_analysis_8
Caption: microenvironment, and immune response that were represented on the PanCancer IO 360 panel (Table **S1**)  Appendix S1  Click here for additional data file

Genes (118): BID, CCL22, CCL8, CCND1, CD38, CD3D, CD6, CD7, CD70, CD74, CDH1, CDKN1A, CHUK, CLEC4E, COL11A2, COL17A1, COL4A5, CSF1, CSF2, CTLA4, CXCL1, CXCL5, DDB2, DTX3L, EDN1, EGF, EGR1, EIF4EBP1, ENO1, FGF13, FOSL1, FPR1, GBP4, GOT2, GZMB, HCK, HDAC11, HEY1, HRAS, ICAM2, ICAM3, ICOSLG, IFI35, IFIT1, IFNG, IFNGR1, IKBKG, IL11, IL15, IL2, IL21R, IL22RA1, IL2RB, IL34, IL6, IL7R, IRF5, ITGAE, ITGAX, ITGB8, JAK2, KAT2B, KIF2C, KIR3DL1, LAMB3, LAMC2, LTBP1, LY9, MAP3K7, MRC1, MSH6, MTOR, MYC, NCAM1, NFAM1, NFKBIA, NRAS, OAS1, OAS3, PDGFB, PDK1, PFKM, PGPEP1, PIK3CA, PIK3R1, PIK3R2, PIK3R5, PLOD2, PRKACB, PRKCA, PSMB10, PSMB8, PSMB9, PTPN11, RAD51, RBL2, RELA, RELB, S100A9, SELL, SGK1, SPP1, STAT1, STAT2, TAPBP, TBX21, TGFBR2, TLR8, TNFRSF14, TNFRSF17, TNFSF10, TNFSF18, TP53, UBB, VCAM1, VEGFC, WNT2, WNT4
Column: CAM4-12-6583-s001.docx-0-Table_S1_Full_list_of_genes_included_in_25_pathways_used_for_gene_set_enrichment_analysis_9
Caption: microenvironment, and immune response that were represented on the PanCancer IO 360 panel (Table **S1**)  Appendix S1  Click here for additional data file

Paper: PMC10067089
